Paper: PMC10754036 (part 1 of 3)
Gene lists read by software from the paper's tables and supplementary files (Rummagene). Names were converted to human gene symbols, whatever the organism studied; row order is not kept.

Column: NIHMS1503373-supplement-Table_S3.xlsx-Abundance-GeneSymbol
Caption: Supplementary Table 232. Second, quantitative mass-spectrometry analysis indicated that infection affects RNA granule composition (**Supplementary Table 3**)
Genes (1422): RPS8, RPL29, UBR5, MTHFD1, NAA15, EXOSC3, RBM7, CAPZA1, RPS5, DDB1, VAPA, EIF5B, DPF2, DNAJB11, MPHOSPH10, TUBB4B, ITPR3, LACTB2, IDH1, HSPB1, BCAS2, PHF5A, EIF1, TBCA, EMD, IGF2BP1, TBCB, EFTUD2, RPS27, ANP32A, SEC16A, NLE1, LUC7L3, DNTTIP1, PLOD3, SEC23A, YWHAH, PA2G4, BLVRA, RPS14, NOLC1, SRSF7, SLC25A11, YWHAB, ACTBL2, NOP16, SRSF6, IPO4, LAMP1, PRPF3, PRDX4, ERCC6L, YLPM1, DSG2, TFRC, FAM120A, SQSTM1, S100P, CTNNA1, SHMT2, FBL, SLTM, TRMT6, MYEF2, S100A11, SF3A1, PFDN2, H1-0, SSB, POLR2A, ACSL3, ESYT1, MED25, H1-4, LAS1L, AP2B1, DBN1, EPB41L1, ACTG1, ACTN1, MED16, AKR1C2, ALDH2, GANAB, AHCY, DDX28, DHX37, MYH9, ATP5PO, RPL34, RAD23B, RBM4, SEPTIN11, FLNA, DHX15, DDX1, EWSR1, RUVBL2, PKP3, HNRNPUL2, AHSA1, LTV1, PSMA6, RPS19, CCAR2, ECD, HELZ, NOC3L, EXOSC9, FEN1, GRHPR, PRPF39, SERBP1, FKBP4, TOP2B, PTDSS1, EIF3I, PSMD3, ESD, PDHB, PCID2, RPL27, TLN1, SEC24A, WDR18, NUP35, RALY, PSMD1, CAND1, AP3S1, PSMA2, AATF, BUB3, EBP, CARM1, RAVER1, EYA4, S100A10, SLC25A3, HTRA2, IMPDH2, PSMD4, PPIH, TUBG1, RANBP2, YWHAG, NANS, NOP58, PRDX6, SCAMP3, GNS, HSP90B1, RRP1B, DSP, EIF4G2, COPB2, RPL6, MTREX, TJP1, THOC1, PHGDH, RANBP1, MRPL49, C8orf33, NAMPT, RPS13, ABCE1, CPNE3, NCBP1, OTUB1, PCBP1, C1QBP, RBMX, LARS1, NUP88, MRPS9, GLUD1, CAV1, DRG1, HYOU1, HNRNPC, HNRNPF, NT5E, UBAP2L, NUP93, RPS18, RPL5, CWC27, SKIC2, SEC61B, MYO15B, RBM4B, SNRNP70, RBM8A, PRDX5, WDR77, STRAP, GPATCH8, GCN1, APOOL, BOP1, ANP32E, RBM47, KRR1, DNAJC8, FUBP1, RSL1D1, CAD, NAP1L1, RPL18, MUC5B, RPL37A, PSMA5, TWF1, CPNE2, RHOG, PWP1, SRRT, CPS1, PRDX3, SRSF2, SEC24B, UQCRC2, CAPN2, PUM3, MRPS27, ZCCHC8, PCBP3, POLR1A, SART1, CDKN2AIP, MAPRE1, TOMM22, UBTF, POLR2I, BRAT1, OLA1, NDUFA10, ALDH1B1, SRSF10, ALDH1A1, RBM28, HNRNPA1, KPNB1, RACK1, YWHAZ, HNRNPH1, G3BP1, CTBP2, TUBA1C, HNRNPA3, PUF60, CDC73, DARS1, DECR1, LACTB, RCL1, CDC42, POLR2H, ALYREF, MRPL1, MAT2A, COX20, DHX57, POLR1B, KTN1, NUP210, RBM39, EIF3B, GNB2, EIF2S1, ATP6V1H, SMAP2, RPS23, FSCN1, COPG1, RPS20, SND1, MED4, PELP1, RPL22, TXN, FH, ELAVL1, PLOD1, SRSF3, TXNDC5, CAP1, UBE2I, ATP10D, USP39, AVEN, RAB14, LPCAT1, POLDIP3, STRBP, MKI67, SF1, RPLP1, DHX29, DCAF7, IBTK, THOC5, NMD3, POR, CD109, FMR1, MRPL48, AKAP8L, RPL32, EIF4E, WDR12, CPEB4, CAT, MED17, IPO5, STT3A, NONO, PAF1, HNRNPD, TOMM70, DDX18, UBA2, SNU13, HSPA14, ENO1, PBXIP1, IGF2BP3, TMOD3, NDUFA8, ANKRD17, MRPL11, FOCAD, ACOT9, HNRNPAB, RPS3A, PSMB5, KRIT1, HNRNPU, TEX10, LONP1, AGPS, EDC4, RPL10, TPR, PLCD1, ANXA4, GSR, RPL28, GSTP1, RPL38, AIFM1, LRP4, DKC1, USP7, RPL27A, SFPQ, VARS1, SIRT6, MCM4, ANAPC7, VDAC3, PSMD9, HNRNPA2B1, DAZAP1, PYGL, RPL23A, BCCIP, NIBAN2, PDCD6, CMAS, DDX6, SARNP, PSMC3, DEK, RPN1, EIF3M, H2BC12L, TMPO, POLR2C, LDHA, HNRNPH3, PSPC1, TRMT112, LSM12, IPO7, SDCBP, HUWE1, MRPL38, UQCRFS1, POLR1C, NAPA, STAU1, ZFR, CARS1, CALR, OTUD6B, DNAJB1, SNRPE, ACADVL, NMNAT1, RUVBL1, GDI2, EXOSC10, DDX54, CCT2, RPS12, TPM4, PES1, ATP6V1B2, COPB1, TRMT10C, RBPMS, EXOC5, CKAP4, TMEM43, DHX9, RPL24, ZNF326, RAN, FNDC3B, XRCC6, NOP2, MRTO4, ITGA3, ATAD3A, GLB1, EXOSC6, RPA1, UQCRH, SMPD4, SRP14, ATXN2, RPN2, MYO18A, PPP1R18, LMO7, H1-2, M6PR, TPI1, PNN, MT-ND5, IGF2BP2, SNRPA, MSH2, TAGLN2, PARP1, PCNA, RPL12, BAG2, YME1L1, EPRS1, NSUN2, EIF3F, HSD17B11, RTRAF, HSPA8, AGPAT5, PABPN1, VCL, CBX3, HNRNPUL1, EIF3J, KATNAL2, KPNA2, SERPINB10, CTNNB1, TUBB8, DDX24, TRMT11, PPP1CC, PSMC5, OTUD4, RTCB, SF3B4, MYPN, YWHAE, NTHL1, AGR2, SORD, OASL, SEC23IP, AGMAT, CAPZB, SRP9, RPS9, MRPL4, HIP1, SKIC3, SLC25A10, RPS15A, HDGFL2, SNRPD3, PTK2, ATP5PD, ZRANB2, UGGT1, ASNS, MAP1B, RPS6, HTATSF1, KBTBD12, CCT3, H1-3, PNKP, SLC25A5, RPL26, RPL13, MYO1B, PTGES3, TRIM28, MED8, AP1B1, UGT1A6, MRPL12, SUMO3, DHX36, TRIM47, SSR1, TRMT1L, GCLM, RRP1, CSNK2A2, BAG3, CNOT1, CTTN, NUP62, SON, GLRX3, MTERF3, NDUFA12, API5, BLVRB, MYOF, PLRG1, HSD17B12, ANXA5, HNRNPK, TNRC6A, ZNF609, FIP1L1, IFIT3, NNMT, CENPV, METAP1, XRN2, FLNB, ANXA6, POP1, PFKP, NCOA3, ATP5F1A, BSG, HADHA, MTDH, ZNF207, MACROH2A1, HSPA4, VASP, YARS2, PPAN, MDH1, COXFA4, PLEC, MAPRE2, TGM2, NOL6, NARS2, HSP90AA1, SERPINB1, LGALS1, WDR1, RNPS1, MRPS34, RBM3, CFL2, DDX39B, ALDH3A2, RPL7, LRRC47, AKAP8, NCOA4, FTL, ALDOC, ATP1A1, CDK1, RBM19, CHMP4B, ASAH1, DDX3X, KARS1, MACF1, OGDH, STOML2, NHP2, KPNA3, IFIT1, MAPK1IP1L, FOXA1, PPP1CA, CHCHD3, AKR1B1, FXR2, ACTN4, APMAP, CSE1L, EEF1B2, COPA, CCT6A, TIMM44, PWP2, VEZT, PAK1IP1, ATP5F1B, SURF4, AGO1, BCLAF1, SRSF9, CCDC47, RBMS2, TOMM40, AP1M1, LARP4, GEMIN5, RPL36, SF3B1, UTP23, HSP90AB1, DNAAF5, NDUFB4, ZCCHC3, SYNCRIP, AP2A2, EPHX1, GOT1, RNMT, TRAM1, WDR36, ACTB, CEACAM6, YTHDF3, PPME1, TSR1, CACYBP, SNRPC, USP9X, DLST, LENG8, TUBB3, EXOSC5, CCT4, AARS1, EIF2AK2, PRP4K, PLCD3, AFAP1, TRIM25, PSMD12, PSMD2, XRCC5, RDX, SRPK1, NUDC, UTP4, RPL8, MRPS25, SF3B2, GPI, CNOT4, RPS27A, SNX9, DDX46, NDUFS1, EIF4G1, NAF1, ECH1, COPE, PSMA1, PRKRA, TSPAN10, EIF5A, SRRM1, RBM25, MRPS10, SMARCC2, AP2A1, PROX1, NDUFB9, XAB2, UCHL3, SEC23B, EIF2B4, VDAC2, TUBB6, DDX5, U2AF1, GNAI1, CTSB, BASP1, VIM, SEC13, KRT9, PSMD13, SUMO2, DAP3, TIA1, ATP6V0D1, PRMT1, LBR, LANCL1, ARL6IP4, RPL35A, RIOX2, FUBP3, RTTN, TMED7, PHB1, CROCC, HNRNPR, EEF1G, PGAM5, SYNPO, PKM, MRPS7, RNF213, SPATS2L, EFR3A, LRRC8E, AGL, SGPL1, COTL1, HADHB, DDX17, PACSIN2, GOT2, TMCO1, RPS3, MOV10, VCP, RPL30, FLOT1, ITGAV, PPP1CB, CCDC6, ACTR2, ASPH, LMNB1, NUFIP2, NSFL1C, HMOX1, CNP, SLC1A5, SRP72, TRAP1, RNPEP, PSMD11, POLR2E, TKT, NPM1, MBOAT7, CCDC124, GTPBP4, PSMD7, RPS27L, FKBP3, OSTC, TIMM17B, SVIL, LARP1, LRPPRC, MRPS31, SNX3, NIFK, ATP5F1C, RPL21, DDX51, MRPL41, RNH1, CYB5B, RFC3, DIMT1, DDX31, SRPRB, TMED9, PCM1, PPIA, NIP7, MRPL44, DDX55, TARBP2, RPS2, UBA1, RBM17, WDR5, TCOF1, DDX27, ACIN1, ERGIC1, RPS24, RPP30, SFXN1, IDH3A, TPM3, SAMD4B, U2SURP, KPNA6, PTBP1, BUD23, RFC4, EIF4A1, PRPF31, SEPTIN7, TNS3, AP3M1, OAS3, PSMC6, DYNLL1, ABCD3, RPS28, CAPZA2, PUM1, PSMB3, MRPS17, YBX3, EIF3K, PABPC1, AKR1C3, MICU2, UQCRC1, SF3A3, EDF1, RPL22L1, NUP155, MLF2, P4HB, ALDH3A1, ANXA7, DERL1, EEF1A2, FLII, SYMPK, TALDO1, TFB1M, ACTR3, EIF3A, CD9, RPL4, ANXA2, HACD3, HSPA9, SNRPB, TRIM56, SUMO1, SRSF1, GAPDH, HINT1, SLC25A1, NMT1, NTMT1, RPS10, COPZ1, BMS1, MVP, MEPCE, PRPF4, YTHDF2, FUS, SUCLA2, TPP1, EIF3G, NUP54, TSLIG3A, DNAJA1, NUCLEOLIN, CPT1A, EZR, HNRNPH2, PAICS, ARCN1, RPS4X, RBM42, HMGB1, HEXB, SUB1, UCHL1, CD59, EIF2A, EMC2, EIF3L, GNB1, TMEM190, ARHGDIA, POLR2B, LIG3, PFN1, ATIC, STAT3, ACTR1A, SMU1, ZC3H11A, KHDRBS1, HNRNPM, POLR1G, THRAP3, SSRP1, TEFM, DDX56, LARP4B, ZCRB1, SRP54, ILF2, TIAL1, SLK, RARS1, NDUFS8, TARDBP, NUP98, PSMD5, SEC31A, CD44, PURB, NOA1, RC3H1, EIF3E, EIF6, PDLIM5, PUM2, PDIA4, MCM3, EIF4A3, ALDOA, NUBP2, HSPH1, CEBPZ, MISP, SPTAN1, XRN1, NDUFS2, ETF1, SNRNP200, VDAC1, DNAJC7, EXOSC1, RPL7L1, DNAJA3, CFL1, ADH5, ARPC1B, RAB2A, RPL13A, HSDL2, G6PD, GFM1, NDUFS3, RPS16, MAPKAP1, HEXD, MPRIP, RRP7A, CA12, RBM14, GYS1, MMP19, TRNAU1AP, DNAJC10, PTCD3, NPM3, ATP6V1A, ATXN2L, DNAJA2, CFAP20, PGRMC1, RAB7A, STOM, PRKDC, CYBA, RBBP7, PDIA6, RPS21, RPLP2, CALU, SNRPD2, CLINT1, RBM10, PTBP3, ABCF2, CPSF6, RPL7A, INF2, CTSD, TMED10, SRI, MED23, HEXIM1, RPSA, USP5, PSMB2, RAB10, AHNAK, TRMT61A, DDX21, DUSP11, AGO2, ATP5MF, S100A4, EIF3H, HAX1, PRRC2A, MGST1, APOBEC3C, KIF5B, NOL9, DDOST, CAPN1, RPL19, DHX8, SRRM2, THOC6, STIP1, AGFG1, NKRF, NIPSNAP1, RBFOX2, PNP, NDUFA9, PTMS, GATAD2B, CIRBP, PLS3, MYBBP1A, CAPNS1, GART, MRPS5, ANXA3, TOP2A, RANGAP1, SCFD1, MRPS30, EXOSC7, TCIRG1, IQGAP1, PCK2, BAG4, TARS1, NUP214, RCN2, MSN, EIF4H, PPA1, LMNA, PMVK, AP3D1, CSTB, PSMA7, NAP1L4, KNOP1, RPS25, HP1BP3, RAB5C, SAFB2, DDX52, MTHFD2, SF3A2, MYCBP, TBL2, PSME3, TOMM6, COX4I1, POLR1E, ALDH3B1, IPO9, SREK1, CLPB, TSG101, MRPS22, EGFR, CHERP, PRPF19, KRT18, PRNP, KPNA4, MRPL16, DNAJC11, PON2, SEPTIN9, PHB2, TCEA1, P4HA1, TTN, EXOSC2, LDHB, PPP1R9B, PPP1R12A, YTHDC2, HM13, PSMD6, TFG, TUFM, DHX30, HSPA5, IMMT, SCRIB, TSPO, RBMS1, MCM7, IFIT5, GPRC5A, SLC25A6, PDHA1, EEF1D, MED15, ZC3H18, CDC5L, MRPS35, SNW1, PPIB, NPLOC4, HDGF, CHLSN, ATP5PB, PYCR2, DDX41, LASP1, PLIN2, NQO1, CAVIN1, EEF2, DPYSL2, SLC25A13, RPS7, TCP1, AIMP1, YWHAQ, ATP6V1C1, SPTLC1, H1-10, CLTC, MDH2, SFN, TRA2A, PATL1, HNRNPDL, ATP2A2, PRPF6, JUP, MRPL15, TAF15, MT-CO2, GIGYF2, PYGB, CPSF1, GRSF1, MRPS11, DNAJC9, ERAL1, RRP12, CTSA, ERH, TUBB, PURA, PTMA, CYB5R3, DNAAF10, ETFA, PRRC2C, MRPS18C, TXNRD1, ZNF622, RPL18A, CANX, CS, ILF3, USP10, GNG12, POLR2G, TENT2, RMP64, EIF2S2, DDX42, FASN, NUDT21, UTP3, RAE1, KRT1, RPS11, SYPL1, HNRNPA0, CALD1, ANXA11, TRIM32, PPP2R2A, RER1, TNRC6B, PSMC1, CLIC1, LRRC59, RPS15, RRP8, RPL17, CYC1, PRPF40A, UBAP2, CNDP2, PABPC4, MYH10, ARPC3, CRK, CD55, PGAM1, KHSRP, RPL31, SRSF11, MTCH2, ITGB1, KMT2B, PNO1, PIWIL1, PRDX1, PICALM, PSMC2, RPL14, LUC7L2, RBM34, RPS29, TRA2B, S100A6, IMP4, PDLIM1, NXF1, RTN4, MAK16, MYO6, PDIA3, NOP53, SEPTIN10, WASHC4, RRP9, PDXK, MLEC, DARS2, BRIX1, SRSF5, EIF2S3, GTF2I, G3BP2, SF3B3, FAM171A2, ACLY, CBR1, TNPO3, RPL11, TIMM50, SURF6, ARFGAP1, HNRNPL, RPLP0, SPTBN1, PRMT5, PGLS, ZNF503, ADSL, SLC2A1, DDX47, SLC27A2, RPL10A, GIN1, WDR3, SAMM50, DDX50, MRPL37, RPL3, NAT10, RO60, GNAI3, RBBP4, RPL35, SART3, PSME2, AGK, SNRPF, CSNK2B, CAPRIN1, HMGB2, DAD1, BTF3, PYCR1, AHNAK2, SUPT16H, CORO1C, ZC3HAV1, PPP2R1A, APEX1, CNTN1, PGK1, XPO1, SRP68, TUBA4A, SEC24C, HKDC1, PDCD6IP, CRYZ, HSD17B10, RHBDD2, KYNU, CCT8, MYL6, NDUFA11, MSI2, SSBP1, TOP1, MATR3, SKIC8, MUC5AC, DDX23, SCYL2, ADAR, LYAR, FAM3C, SLC7A5, AKR1D1, SNRPA1, HDLBP, MRPL23, RPL15, PSMD14, NUDT5, FXR1, PYM1, SAFB, CELF1, MGST3, FARSB, PDCD11, STAU2, IARS1, SMG6, CSTF3, UPF1, MRPL46, SSR4, CPSF2, TOM1, EIF3D, MRPS28, DYNC1H1, EPHA2, NUP205, STT3B, CTNND1, SDHA, MRPS18B, GNAI2, NOP56, SLC3A2, C12orf43, GNL3, ERI1, CCAR1, SQOR, MAP7, PGD, TNIP1, AGO3, GRWD1, SAE1, NDUFV1, NOC4L, LMAN2, NOSTRIN, GPATCH4, CCT7, CCT5, RRBP1, AUP1, ERLIN2, FTSJ3, RPL36AL, PSMB6, HSPE1, SUPT5H, MCU, YBX1, NUMA1, MBNL1, PSMA4, ANXA1, TBL3, PTGES2, EXOSC8, SRC, ADCY6, RPL23, SPCS3, SNRPD1, SNRNP40, RPS26, PCBP2, HSPD1, ISG20L2, SCAF8, U2AF2, AKR1B10, MYO1C, CNBP, RRS1, PRPF8, ACACA, FAF2, CNN2, EIF4B, KRI1, SUGP2, EXOSC4, IARS2, YTHDF1, PPIF, UGDH, ANKHD1, HSD17B4, DSTN, FOXA2, PSMC4

Column: NIHMS1503373-supplement-Table_S3.xlsx-Diff_Expr-GeneSymbol
Caption: Supplementary Table 232. Second, quantitative mass-spectrometry analysis indicated that infection affects RNA granule composition (**Supplementary Table 3**)
Genes (1423): NTMT1, NOA1, RPS21, NOLC1, RPLP0, GNAI1, S100A10, TRMT6, MCM3, HDGF, SEC61B, NCOA4, SSBP1, LMO7, HNRNPU, PFN1, RPL14, DYNLL1, YBX3, PTMS, PHF5A, MCM4, GIGYF2, SKIC2, PRRC2C, RBBP7, HNRNPUL2, DAP3, AP2B1, PRPF19, CCDC47, RBM25, CPEB4, PDHB, SEC23A, NDUFA12, IMPDH2, SYNCRIP, SRSF10, TCOF1, WDR77, DARS2, RPL26, GPATCH8, RPL23, CCAR1, NXF1, PA2G4, GNB1, RPL13, HNRNPDL, HINT1, ELAVL1, AP2A1, RPS20, SF3B1, TTN, TAF15, HMGB2, TOMM6, DARS1, FAM171A2, PSMA2, THOC1, DHX9, EEF1G, EGFR, APEX1, TSPAN10, TSPO, MYBBP1A, HTATSF1, DDX1, ANP32E, ARPC3, COXFA4, MACF1, RPS16, METAP1, PCBP1, SRPRB, CROCC, JUP, RPLP1, AHCY, MYO15B, TRIM47, FMR1, RFC3, CD9, EXOSC4, UBAP2L, BRAT1, LARS1, NMT1, DDX51, PLRG1, LPCAT1, PGRMC1, ATP5PO, NOP58, RPL18, UQCRC1, NUMA1, DNAAF10, KPNA3, ACTR3, SEPTIN11, FUBP3, G6PD, ZC3H18, RNPS1, RBBP4, RAB2A, RBMX, AGO1, PDCD6, RPL22L1, RPL22, ENO1, ZFR, NONO, PLOD1, CAPZA2, USP5, HADHA, SHMT2, CCT2, C12orf43, CAND1, ZCRB1, RPL18A, FTSJ3, WASHC4, LARP4, PDLIM5, GLB1, HEXD, HSPH1, NDUFA11, SAMM50, HNRNPA2B1, DHX30, ALDH1B1, MATR3, UCHL1, TBCA, CDKN2AIP, CAPZB, GATAD2B, TXNDC5, EIF5A, PHB1, PCK2, SNRNP200, NUP98, TUBB3, ACTBL2, PABPC4, DDB1, TMPO, ITGA3, NOP56, CALR, DHX15, PTMA, ASAH1, TSG101, SQOR, HSPA14, PDIA6, PUM2, DDX17, MACROH2A1, PLS3, DDOST, CAPN1, MYL6, RPL23A, EXOSC10, MED15, SPTLC1, SMAP2, EXOC5, RBM17, TENT2, SCAF8, SMARCC2, ANXA6, YARS2, DDX46, ABCF2, EXOSC2, TXN, G3BP2, ARCN1, NARS2, EXOSC9, RPS12, ATP5MF, LIG3, TRA2A, PTGES3, U2AF1, MUC5AC, CALU, VCP, OTUD6B, ATP1A1, BMS1, GNG12, RNF213, SMU1, SNRPD2, RPL15, MRPS18C, SRSF11, YTHDF2, RBM39, SYNPO, DDX52, RPL35, PPAN, RTN4, RBPMS, FLII, MGST1, SLC1A5, MBOAT7, BTF3, NUP155, NTHL1, ZCCHC8, ADAR, EIF2AK2, RPS10, CTSD, TEFM, HMGB1, SERPINB10, ATP5F1C, CALD1, ATP5PB, ANAPC7, POLDIP3, RPS3A, SCRIB, YLPM1, PNKP, MISP, TPM4, TGM2, CFAP20, HNRNPK, RRP8, ATP6V0D1, MRPL46, PRMT1, FARSB, CCAR2, PNP, SF3B2, NCOA3, NMD3, CWC27, DDX50, DCAF7, HAX1, MRPS28, RTRAF, HELZ, SF3B4, TNIP1, CBR1, IQGAP1, FOXA2, HADHB, ATP2A2, EPHX1, IMP4, MEPCE, PRNP, RPL7L1, KYNU, KBTBD12, MPHOSPH10, PSMD1, SNW1, PPME1, PABPN1, ECD, RPL35A, TXNRD1, AGK, PFKP, DDX41, NIPSNAP1, TUBA4A, TEX10, CSNK2B, TSR1, MRPL41, SMPD4, NSUN2, NOC3L, HKDC1, PSMC1, ITGAV, ZNF503, RBM28, NUDT5, XRCC5, PTPN11, AGO2, PPP2R2A, EPB41L1, SAMD4B, NDUFA8, ACIN1, KPNA6, SLC27A2, MSH2, PDHA1, XRN2, SNRPC, GNS, PUF60, RFC4, CPSF6, DYNC1H1, HEXB, YWHAZ, PLIN2, MTREX, VEZT, MYH10, MRPS17, RPL36AL, TAGLN2, RALY, BUB3, AKR1B10, ATXN2, XRCC6, S100P, LARP1, COX4I1, RSL1D1, FAM3C, CAV1, ASPH, FXR1, EIF3B, COPB2, LASP1, RPL3, UBR5, MAPKAP1, ADSL, RAD23B, IGF2BP3, PSMD12, FIP1L1, EIF2S3, CCT4, PCM1, SYPL1, SND1, SFPQ, SKIC8, H1-2, NOC4L, CHCHD3, PAK1IP1, ZC3H11A, NT5E, AKR1B1, DIMT1, EIF3D, NUP62, MRPS9, MED25, LARP4B, SUMO3, CTNNA1, MUC5B, SLC25A6, TUBB8, RNH1, UBE2I, RRP9, EIF4A3, NAPA, CARM1, SVIL, RPL7A, CNOT4, ALDH2, SRRM2, LRRC8E, SDHA, CNOT1, PRKRA, KRT9, VDAC3, AGPAT5, PPP1CC, CSE1L, PSMD6, BCCIP, TPI1, OGDH, SNRPF, MYCBP, AKR1D1, PTBP1, RPLP2, FUBP1, CIRBP, IARS1, SKIC3, EIF2B4, DAZAP1, PUM3, PDIA3, API5, PSMA4, DNAJC8, STAU2, EXOSC5, TMEM43, PNO1, DDX27, RPL30, SNRPD3, PSPC1, NDUFA9, RACK1, HSD17B12, AKR1C3, THRAP3, EDF1, PRPF40A, HSP90B1, NDUFS2, NPM3, APOOL, G3BP1, GNAI3, ALDH3A1, HIP1, GOT2, ZNF609, KPNA2, TJP1, FKBP4, LTV1, IPO4, AP3D1, MMP19, GRHPR, RPL38, ETF1, KRI1, NOSTRIN, SLK, MRPS18B, YTHDC2, MRPL11, PSMD9, PLOD3, GYS1, EIF3H, RAE1, TOP2B, ATP6V1B2, NAP1L1, IFIT3, PRPF3, DDX24, STRAP, LUC7L3, ANXA3, ACLY, NOL6, HNRNPH3, UBA2, DPF2, PRDX6, RPS27, XAB2, PICALM, RPL7, EIF4A1, IFIT1, ERAL1, GFM1, MT-CO2, RPL13A, ARHGDIA, MRPS31, KRT18, TIMM44, XRN1, EPHA2, MYO18A, RRP1, MYEF2, KNOP1, PSMC6, RDX, RNMT, FXR2, RPL28, EIF3J, PDCD6IP, GEMIN5, U2SURP, PPP1CA, SRI, TRAM1, POLR2C, RO60, SPATS2L, RPS29, DERL1, OAS3, RBM10, LENG8, DHX57, PON2, RRBP1, DDX21, AKR1C2, SRSF1, MRPS10, CEACAM6, ARL6IP4, HSD17B10, H1-0, SRP68, SDCBP, KHDRBS1, MRPL1, SRP9, RPS5, LYAR, DDX23, FTL, PDXK, SFXN1, MDH2, OTUB1, PLCD3, MRPS25, TRMT112, NAMPT, PSMD3, PYM1, TBL3, SRRM1, YTHDF3, DHX36, SCAMP3, RPP30, CBX3, SEC24C, OASL, CNP, RBM4B, AGFG1, NDUFB4, PSMD4, OTUD4, SNRPD1, ANP32A, TRNAU1AP, RANGAP1, ADCY6, PTBP3, ASNS, LRPPRC, ERLIN2, KMT2B, PGLS, HSP90AA1, CHERP, NUP88, PSMB3, BUD23, SNU13, DDX3X, PSMB5, SEC13, NUDT21, SRSF9, POLR2G, ATP5PD, AP1M1, CENPV, PRDX5, SAE1, MGST3, DLST, NLE1, FLNB, NKRF, PCBP2, DDX54, PSMD13, MKI67, MAP1B, MRPL4, TMED10, RPS6, ISG20L2, HEXIM1, CDK1, MYO1B, DDX5, SNRPE, DHX37, PRMT5, PRP4K, DDX42, EFR3A, NIFK, MAT2A, RPL10, RPS15A, MED16, DNAJA3, GNL3, PSMB6, NAF1, RAB14, EEF1B2, POLR1E, SRPK1, ZRANB2, NPLOC4, GTF2I, EXOSC8, ABCE1, ATP6V1A, HSDL2, NDUFA10, DNAJB11, CCDC124, HDGFL2, RPS26, SEC23B, PYGB, PSME2, DNAJB1, ANXA7, RIOX2, GTPBP4, ATP6V1H, USP39, UQCRC2, SLC25A5, DSTN, SQSTM1, CTNND1, STRBP, RPS3, TNS3, PYCR2, RAB5C, RANBP2, AP3M1, RMP64, EXOSC3, BCLAF1, USP9X, RPL27A, UGDH, LDHA, TARDBP, SF1, RPS14, LRRC47, BAG2, EIF4E, SNRPB, H2BC12L, UQCRH, POLR1B, ACTR1A, PURB, UGT1A6, BAG4, PKM, NANS, S100A6, PYGL, MRPL38, HACD3, PCBP3, RTCB, PTK2, ALYREF, PWP1, PSMC5, PDIA4, DNAJC9, TBCB, SEC24A, GPI, ALDH1A1, RPL12, SRP14, NMNAT1, PSMA6, NQO1, SLC7A5, POR, TRIM25, MTHFD2, EEF1D, GSR, H1-3, EBP, ACTB, DDX47, PSMA5, ZC3HAV1, ATP5F1A, MRPS11, SUMO1, HMOX1, NDUFS8, MRPL15, EIF3E, DNAJA2, HUWE1, SART1, PRPF4, NUBP2, RPS28, HNRNPR, EIF4B, LDHB, LSM12, CSTB, PHB2, ACACA, PGD, MSI2, HNRNPA3, PPIB, SRSF5, RPS19, POLR2B, COPE, HNRNPA0, YWHAB, DKC1, DNAAF5, FOCAD, DPYSL2, EWSR1, PIWIL1, CSTF3, HSP90AB1, AKAP8L, MT-ND5, MAPRE2, AGMAT, CRYZ, TMED7, PDLIM1, DUSP11, NIP7, RCN2, PDCD11, TRMT61A, GNAI2, PGK1, IDH1, DDX39B, RPL4, SURF6, IPO9, GNB2, CAPN2, RRS1, CFL1, WDR5, NDUFS3, GPRC5A, CELF1, ARPC1B, UTP4, SON, SAFB, TUBB6, ERH, SLTM, ILF3, MYOF, NUP205, HSD17B11, LANCL1, EIF4G1, CAD, COPZ1, PROX1, GPATCH4, AUP1, MED23, SRSF3, MYH9, NIBAN2, PFDN2, BLVRA, RPS7, LACTB, TKT, YTHDF1, MRPL12, YME1L1, YWHAQ, TALDO1, GDI2, MRPS22, H1-4, ATP5F1B, TIA1, BRIX1, H1-10, FAM120A, PTCD3, PUM1, RPS27L, SF3A2, NAA15, ESYT1, IDH3A, RPS2, ACTG1, CPNE2, MTCH2, TNPO3, PRPF6, TOMM40, IMMT, AHNAK, STOML2, RPL29, DNAJC7, DECR1, SRC, HNRNPA1, NOP53, ANXA1, FKBP3, TUFM, RBMS2, SEPTIN9, CTSA, TARBP2, TRMT1L, AP2A2, ALDH3A2, RARS1, RPL36, HSPA9, SLC25A11, SEC31A, POLR1C, AKAP8, AIFM1, TMED9, SFN, LAS1L, TIMM50, PRPF39, LUC7L2, TPP1, RPS23, CPSF1, SUPT5H, MLF2, P4HA1, SEPTIN7, THOC5, ZCCHC3, CD59, PPP1R12A, TRMT10C, CA12, STOM, RPS15, LBR, DSG2, SLC2A1, HNRNPUL1, NOL9, POLR2I, WDR12, SCYL2, GCLM, POLR1A, ERGIC1, PBRM1, USP10, RPS8, EDC4, PYCR1, MYO1C, TNRC6A, NAT10, SUCLA2, HYOU1, NPM1, AHNAK2, RRP12, EIF6, DHX8, TOP2A, RBM19, SLC25A10, HSPD1, PSMA7, MRPL48, CAPRIN1, DRG1, ZNF207, PBXIP1, EIF3M, SRSF6, EXOSC6, PRPF31, ACOT9, NUDC, EIF3F, ESD, MED4, MYO6, DDX6, EIF2S2, PARP1, ANXA4, YWHAH, PSMD2, AGPS, ZNF622, ANKRD17, TOMM70, MED17, EIF2S1, PTGES2, PMVK, RPL34, LAMP1, CD55, EIF2A, PATL1, GLUD1, TRA2B, ITPR3, DDX28, PSMD11, NOP2, RAVER1, SARNP, PACSIN2, SSR4, SERBP1, MTERF3, COPA, CDC5L, GRWD1, MLEC, TLN1, CAPZA1, MTHFD1, HSPA8, RRP1B, THOC6, SRRT, CNN2, TOM1, GSTP1, TCIRG1, SLC25A13, POLR2A, DDX55, POLR1G, CFL2, TCP1, PHGDH, RPL17, CYC1, SPTBN1, TMOD3, AARS1, VAPA, NCBP1, SEC24B, TARS1, IFIT5, RER1, DNAJC10, SNRPA1, C8orf33, DDX56, MRPS35, UTP3, PABPC1, CAPNS1, EIF3K, NUP93, EEF2, CPS1, WDR18, KPNA4, IGF2BP2, ECH1, NAP1L4, MRPS34, VDAC1, ANXA5, STT3B, KRIT1, SREK1, GCN1, RPS24, ZNF326, PWP2, CSNK2A2, AP3S1, PSME3, PURA, PPP1R18, SUPT16H, DBN1, WDR1, SSR1, ADH5, CAP1, HNRNPC, IARS2, VIM, STAT3, ATP6V1C1, PPP2R1A, MICU2, RPL5, MCU, COPB1, MTDH, CDC73, UQCRFS1, PCNA, RPL32, RBM8A, RUVBL1, RPL27, HNRNPAB, SERPINB1, SUMO2, FBL, PPIA, CCT8, RANBP1, PRRC2A, SEPTIN10, EPRS1, TRIM56, ABCD3, CTBP2, TCEA1, BASP1, MAP7, ITGB1, AGL, RTTN, LRRC59, ATXN2L, APOBEC3C, RUVBL2, DSP, PGAM5, CRK, NDUFV1, EXOSC1, HM13, RPS11, BCAS2, SLC3A2, RHBDD2, ACTN4, FUS, CACYBP, EIF3L, POLR2E, MVP, LONP1, APMAP, RPL19, HSPA4, FAF2, CYB5B, PSMC3, PSMD5, VARS1, ALDOA, SNRNP40, PSMC4, RPA1, BSG, FLNA, CPT1A, RPS18, SRSF7, HSPA5, P4HB, PSMD14, NDUFS1, PTDSS1, NHP2, MCM7, TUBA1C, KIF5B, TPM3, TIAL1, HNRNPH1, NDUFB9, ACADVL, DDX31, CYBA, AHSA1, ANXA11, LMAN2, BLVRB, PRDX1, TRMT11, RPN2, CLINT1, COPG1, PGAM1, RBM34, UPF1, CTNNB1, USP7, HNRNPD, SUB1, CNTN1, ACTN1, SURF4, IGF2BP1, TMEM190, RHOG, LACTB2, EIF1, TNRC6B, TUBG1, PRKDC, CNBP, C1QBP, HTRA2, KPNB1, ACTR2, HNRNPL, AFAP1, MRTO4, SMG6, PSMD7, HSD17B4, EIF3A, AGR2, FEN1, SF3A1, NUP35, NUP54, CANX, PSMA1, RPL11, CKAP4, DDX18, PRDX3, TMCO1, TFG, MRPL23, EXOSC7, VASP, SF3A3, PLEC, DNTTIP1, ATIC, RBM47, KARS1, TUBB4B, KRR1, NSFL1C, GLRX3, YWHAG, MED8, EFTUD2, CYB5R3, TOMM22, EIF4G2, SIRT6, HNRNPH2, UCHL3, CCT7, BOP1, SORD, RBM4, NOP16, STIP1, WDR36, TBL2, SPCS3, LMNA, IPO7, PAICS, CHLSN, EIF4H, TRIM28, MRPL49, UTP23, MRPL16, RPS13, TWF1, RPL6, CCT3, ANKHD1, PLCD1, YWHAE, RRP7A, TOP1, PAF1, BAG3, CCDC6, CNDP2, RAN, HSPE1, PPP1R9B, ACSL3, KATNAL2, CHMP4B, SEC16A, EMC2, ALDOC, HDLBP, ERI1, POP1, ANXA2, RBMS1, RPL37A, MBNL1, AATF, PES1, MYPN, MAPRE1, CD109, MAPK1IP1L, RPL24, SNX9, KRT1, PELP1, CD44, CTTN, RAB7A, SF3B3, CLTC, PSMB2, SUGP2, MRPL44, LRP4, ETFA, EEF1A2, EZR, STAU1, PCID2, YBX1, ALDH3B1, LMNB1, NNMT, STT3A, RPSA, S100A4, XPO1, SLC25A1, SNX3, PKP3, PPP1CB, TFB1M, MPRIP, COTL1, CEBPZ, FNDC3B, ATAD3A, RPS25, UBA1, RPL8, RBM42, CAVIN1, IBTK, RBM7, MRPL37, EYA4, DNAJA1, SSRP1, PRDX4, VDAC2, ILF2, PPA1, CLPB, FLOT1, UGGT1, POLR2H, AGO3, CCT6A, TIMM17B, NUP210, GOT1, RPS9, SCFD1, FSCN1, CAT, COX20, PRPF8, CS, ERCC6L, GRSF1, CDC42, OLA1, AP1B1, NUP214, LGALS1, SNRNP70, SART3, HSPB1, DEK, TRIM32, M6PR, PSMC2, NUCLEOLIN, CARS1, RPL10A, SEC23IP, SLC25A3, RNPEP, TRAP1, MSN, TPR, MDH1, RC3H1, HNRNPM, UBAP2, CTSB, WDR3, EIF3I, CORO1C, AIMP1, DNAJC11, GANAB, CMAS, EIF5B, UBTF, DAD1, FH, KHSRP, TUBB, MRPS7, SSB, EIF3G, RPN1, RBM3, FASN, SPTAN1, CPNE3, RPS27A, HP1BP3, RPL21, HNRNPF, AVEN, SRP72, GAPDH, RPL31, NUFIP2, PPIH, SRSF2, ATP10D, RBFOX2, MOV10, GIN1, U2AF2, PPIF, SAFB2, MRPS27, SGPL1, RBM14, SYMPK, S100A11, KTN1, CLIC1, FOXA1, TSLIG3A, RPS4X, MRPS30, ARFGAP1, PNN, MAK16, RAB10, CCT5, GART, TFRC, OSTC, EMD, RCL1, SRP54, INF2, DHX29, IPO5, CPSF2, SNRPA, MRPS5
